Paper: PMC9947397
Gene lists read by software from the paper's tables and supplementary files (Rummagene). Names were converted to human gene symbols, whatever the organism studied; row order is not kept.

Column: Data_Sheet_1.docx-0-NUP
Caption: the occipitofrontal head circumference (OFC) of 31 cm [−3 standard deviations (SD), <3rd centile] (**Supplementary Figure S1**)  Height, weight, and occipitofrontal head circumference of index patient  Click here for additional data file
Genes (13): NUP93 NUP62 NUP88 NUP85 NUP37 NUP155 NUP205 NUP188 NUP214 NUP133 NUP107 AAAS NUP160
